Paper: PMC11743987
Source: Rummagene, which extracts columns of genes from supplementary tables. Genes are given as human symbols even where the study used another organism, and not in the table's order.

Column: BRB3-15-e70243.nxml-TABLE_1-Gene_symbol
Genes (5): DRD2, GABRA1, GABRA2, GAPDH, GRIN2B
